Paper: PMC6724022
Source: Rummagene, which extracts columns of genes from supplementary tables. Genes are given as human symbols even where the study used another organism, and not in the table's order.

Column: biomolecules-09-00297.nxml--Gene
Caption: Biosystems, Foster City, CA, USA. The 20-μL mixture contained 0.4 μM of each primer (**Table 2**)  Primer sequences used for reverse transcriptase-coupled quantitative real time PCR (RT-qPCR) in the present studySREBP1aGKPFKFB1ACC1ACC2FASNELOVL5FADS2G6PDHMGCR18sβ-actinEF1α
Genes (7): ELOVL5, FADS2, FASN, G6PD, GK, HMGCR, PFKFB1
